Paper: PMC13516834
Source: Rummagene, which extracts columns of genes from supplementary tables. Genes are given as human symbols even where the study used another organism, and not in the table's order.

Column: v1.xml-Table_5-Formulation_Type; v1.xml-Table_10-Formulation
Genes (10): ATP5PF, F10, F11, F12, F2, F3, F5, F7, F8, F9
